Paper: PMC6188057
Source: Rummagene, which extracts columns of genes from supplementary tables. Genes are given as human symbols even where the study used another organism, and not in the table's order.

Column: oncotarget-09-33884-s002.xlsx-ProteoArray_HITS-Gene_Symbol
Caption: negative protein hits and discarded the redundant ones to 60 and 2369 accordingly (see **Supplementary Table 1**)
Genes (10): DAPK3 CASS4 NEK11 IDE PDGFB ITK ODF2L GFUS C1orf87 KCNAB1
